Source: Rummagene, which extracts columns of genes from supplementary tables. Genes are given as human symbols even where the study used another organism, and not in the table's order.

Genes (6): ANGPT2, CCN2, ETS1, FLT4, HSPG2, KDR
Column: jci-133-159860-s146.xlsx-1E-Unnamed_1
Caption: Supporting data values

Genes (5): ANGPT2, CCN2, ETS1, FLT4, KDR
Column: jci-133-159860-s146.xlsx-1F-Unnamed_1
Caption: Supporting data values

Genes (5): FAS, GADD45A, GADD45B, MDM2, TP53
Column: jci-133-159860-s146.xlsx-2B-Unnamed_1
Caption: Supporting data values

Paper: PMC10575731
